Source: Rummagene, which extracts columns of genes from supplementary tables. Genes are given as human symbols even where the study used another organism, and not in the table's order.

Genes (92): MYRFL, CPS1, HSPA4L, HOXB2, ZDHHC14, FAR2, SLCO4C1, NR1H4, CNDP1, SLC3A1, CCK, NAALADL1, SMPX, ZG16, OSR2, RHEX, CLDN15, TMIGD1, ANKH, CCL25, PNLIPRP2, SLC10A2, ADRA2A, CYP26A1, ALOX5, LRCOL1, NTS, PGLYRP1, COLEC11, SLC6A19, PRAM1, CFAP45, SH3GL2, SLC22A4, IFITM5, HS3ST2, FABP6, SLC6A18, FNDC1, ENPEP, OTC, SLC7A8, SLC5A11, DRD2, COL28A1, MAN1A1, EFR3B, CRYZ, PON3, LBP, SLC15A1, MTR, GAPT, ATP7B, PENK, ADTRP, STC2, ITGAM, DAO, CCL11, SLAIN1, PITX2, ACE2, ABCG8, TINAG, ANPEP, NR1H3, CPO, CEBPE, HOXC6, AICDA, SLC13A2, SLC27A2, PRSS33, MGAM, CD1D, PDZK1, TRIM72, CLEC7A, NUGGC, GRK1, ADGRE3, TMEM86B, SLC5A9, CA13, GATA5, HES2, MALRD1, SMPDL3B, TRPV5, FCAR, CCR9
Column: mmc3.xlsx-Sheet1-Unnamed_1
Caption: Multimedia component 3

Genes (12): SLC27A2, TJP1, FABP6, LBP, PGLYRP1, ACE2, IL10, GAPDH, IL6, BCL2, FFAR2, NR1H3
Column: mmc1.docx-2-Gene_symbol
Caption: Multimedia component 1

Paper: PMC9136126
